Paper: PMC6713362
Source: Rummagene, which extracts columns of genes from supplementary tables. Genes are given as human symbols even where the study used another organism, and not in the table's order.

Column: rbccv-34-04-0412.nxml--Authors_roles_responsibilities
Caption: WWYWHPBLTWDLZZRXKL
Genes (5): KL HP ABCC11 EDAR RAX
